Paper: PMC8608272
Gene lists read by software from the paper's tables and supplementary files (Rummagene). Names were converted to human gene symbols, whatever the organism studied; row order is not kept.

Column: v1.xml-Table_2-Unnamed_1; v1.xml-Table_3-Unnamed_1
Genes (35): CHRDL1 SVEP1 RSPO4 NPPA IGFBP2 NPPB EFEMP1 GABARAP TREM1 TIMP4 ADAMTS13 GABARAPL1 F10 CAPG SET SPON1 TAGLN SLPI DLK1 SLIT2 CILP2 ESM1 RSPO1 RNASE1 SCARF1 COL18A1 ATP1B1 CD300E PRCP IBSP REG3A ANGPT2 HAVCR2 SPRN MFAP4
